Source: Rummagene, which extracts columns of genes from supplementary tables. Genes are given as human symbols even where the study used another organism, and not in the table's order.

Genes (164): RPS3, COPG1, MAPK8, FOXN3, LRIG1, GSTM3, DYM, TLE5, SPRY1, FMO3, RPS25, FAM3D, ALDH3A2, ITM2C, D2HGDH, RAC1, GMDS, SLC66A2, BRI3, FLRT3, MEIS3, SMAD3, GRB2, R3HDM4, CYP26A1, TSC22D1, SPRED1, TIMP3, ROS1, SPG11, PACS1, AP2M1, CYP1B1, MAPK14, CD200R1L, COL7A1, VEGFA, SERINC2, RPS2, TNF, IL6, FGFR3, CAPN13, PGAP6, CDH2, PSCA, MEN1, ICAM1, REV1, TXNIP, STX19, SP1, CSNK2A2, AGT, NOP10, NTS, KDR, ISL1, PSG9, PRR5L, EGFR, PSG8, KCNJ2, NDN, MT1G, GSTP1, SPRY2, ATG101, CYGB, CCND1, ATP1A1, IRX3, BSG, MAP2K2, LMO4, STXBP2, GUK1, PLCH2, ATP1A4, TIMP2, ANOS1, SCG2, CXCL8, SOD1, PSG1, ACKR3, MMP2, HIF1A, STAT1, MFAP4, AVPI1, CIRBP, CRIP2, STAT3, PABPN1, HDAC1, MT1A, CXCL17, ECHS1, STARD10, MAPK1, NANS, CDC42EP5, PSG3, UQCRQ, EPAS1, CD81, HSP90AB1, HSPD1, LAMA5, SHC1, ESR2, RECK, RPS23, DCBLD2, NFKB1, CX3CL1, PAQR7, KITLG, FANCA, MIA3, PSG2, HPGD, TAGLN2, EIF4A2, IL20RB, TGFB1, DLL1, MMP9, MICU2, MAP3K5, CD44, BTAF1, SERTAD2, FOS, TSPAN8, MT1X, RAI14, GSTM1, SERPINA1, DNAJA2, TFF3, DAND5, MUC5B, BCL6, PPDPF, SMAD4, RELA, ADH1A, ZBTB33, CLDN8, LDHB, TIMP1, TANK, MAPK3, ERBB2, SF3B5, COL4A5, SLC30A3, TMEM147, FMO4, MKKS, LCN2, ADH1C
Column: pone.0100094.s001.xls-31877_GeneCardsBatch-Gene_Symbol
Caption: be involved in airway remodeling in sulfur mustard exposed patients are given in the **File S1**  List of Genes that are known to be involved in airway remodeling in sulfur mustard exposed patients and their propertises. (XLS)  Click here for additional data file

Paper: PMC4076832
